Paper: PMC10622518
Gene lists read by software from the paper's tables and supplementary files (Rummagene). Names were converted to human gene symbols, whatever the organism studied; row order is not kept.

Column: 41598_2023_45966_MOESM6_ESM.xlsx-Sheet_1-Table_S5_OS-related_prognostic_DEIRGs
Caption: of KIRC patients and then 193 prognostic DEIRGs were determined (P < 0.05, Table **S5**)  Supplementary Table S5
Genes (155): NOD2, TLR7, SEMA5B, IL11, SLPI, CLEC4M, CD72, SST, OPRD1, SEMA6D, INHBE, IGL, OSM, IRF7, SLC11A1, LTB4R, CMTM4, AZU1, PTGER3, BIRC5, TNFSF8, SYTL1, BMP1, TGFBR3, IFI30, MUC5AC, TNFSF13B, MASP1, ZAP70, OBP2A, NPPA, APLN, TUBB3, GNRH1, PTGER1, PGLYRP2, TNFSF14, CCR10, KLRC2, SERPIND1, AMH, PLXNB3, PGLYRP4, KLRK1, BTC, BPIFB1, PDGFD, HAMP, PDK1, MC1R, IL16, PRTN3, BMP6, SAA2, BMP7, PTGDS, OASL, SEMA3G, UCN, CXCL13, RNASE2, PLAUR, CTSE, CGB7, TMPRSS6, ESRRG, LTB4R2, PDIA2, MDK, SAA1, CTLA4, PTH1R, CXCL2, PRLR, PRKCG, THRB, KITLG, SCGB3A1, PAEP, AVPR2, CCL28, LBP, FCGR2B, AGRP, MMP9, APOBEC3H, EDN1, CCL25, IL4, CX3CR1, BPHL, C8G, ORM2, TGFA, KIR2DL4, TNFRSF18, KL, GREM1, UMODL1, CHP2, AQP9, MMP12, GDF6, LCN2, IL37, GDF7, PRKCQ, IL27, TYMP, LCN1, AVPR1B, LAT, NGFR, NRG3, CCL11, CSF2, EPGN, NR3C2, CHGA, HMOX1, HFE, GDF3, FABP5, FGF1, SCG2, KIR2DL1, TNFSF11, TLR8, MCHR1, LILRB3, CYBB, AGER, IL20RB, TLR3, IRF9, VCAM1, BDNF, TFR2, SEMA6A, FLT1, NOS1, HCST, RAET1E, ANGPTL3, CRP, PI3, CGA, PLAU, JAG2, IL33R, KIR3DL1, SORT1, ESM1, GREM2, CXCL5

Column: 41598_2023_45966_MOESM2_ESM.xlsx-Sheet_1-Table_S1_Identification_of_679_differentially_expressed_immune-related_genes_in_ccRCC
Caption: and 1793 IRGs, including 559 increased and 120 decreased genes (Fig. 2A,B and Table **S1**)  Supplementary Table S1
Genes (448): INHBE, NRP2, LILRB3, ITGAL, SAA2, ESRRB, XCL2, EPGN, CXCL13, FGF21, IL18RAP, NPPA, IL12RB1, CST4, CCR5, HSPA6, VAV1, CD247, IL2RG, HAMP, AGER, ORM2, FCGR3A, CLEC4M, FGF20, GRAP2, MLN, TGFBR3, SEMG2, CSF1R, C3AR1, SST, APOBEC3C, BTK, BMPR1B, PTHLH, CD14, IL22, PTGDR, RETNLB, ANGPTL1, CD8A, CCL28, HTR3B, RBP2, NCOR2, PDK1, SHC3, LCP2, GNRH1, HLA-DPA1, LGR6, PTGER1, CD86, KIR2DL1, CYSLTR2, TNFSF9, CRIPTO3, AMH, IL37, TNFSF13B, EGF, AVPR2, REG1A, IFNA14, KLRC4, GPR32, GCGR, XCL1, DEFB127, TNFSF8, AZU1, ISG20, IL10RA, NGFR, CD3G, C3, R3HDML, IDO1, SEMA6B, CTSS, CCL4, GDF6, CTSE, LAT, ACKR2, APOH, TSHR, HCK, TLR3, VDR, MC2R, CD1D, HLA-A, FABP6, INSL4, KIR2DL4, TRHR, HLA-DOB, LTA, GREM1, KLRK1, SCG2, DEFB1, SERPIND1, PTPRC, ITGB2, ICOS, NR0B1, TYMP, TNFSF14, CALCA, OSMR, PAK6, SEMA5B, CCL3L3, CXCL9, CXCR6, CD74, HCST, CYBB, FCGR2B, SH2D1A, ADM, FAM3B, GDF7, SSTR5, HLA-F, TFR2, MMP9, CCL20, MCHR1, ARG2, ANGPTL3, CXCL11, PSMB8, S100G, CHGB, PLXND1, BDNF, CX3CR1, THRB, KITLG, TNFRSF18, SEMA6A, LOC102723407, HLA-DRA, LGR5, TLR7, TLR2, CHP2, SLPI, CXCL10, VCAM1, HTR3D, NR5A1, PTGFR, FCER1G, FASLG, CSF3R, CGA, NOS1, SEMA3G, FGA, ORM1, LCN2, CCK, MC1R, RNASE2, CXCL5, IL26, PMP2, IL16, HMOX1, SPAG11A, LTB4R2, DEFB108B, CXCR3, SYTL1, NR0B2, RAC2, CCL25, DEFB118, EDN1, CARD11, GHRHR, CCL4L2, ACKR3, PRTN3, IL20RB, PROC, IFNK, GH1, PMCH, BPHL, IL36B, LYZ, ITK, IL2, OBP2B, HFE, GBP2, GNLY, NODAL, OASL, TLR8, CD1A, CMTM3, TNFSF11, ZAP70, KIR3DL1, GAL, HLA-G, IL33R, MBL2, IL22RA1, TMPRSS6, EBI3, CHGA, NCR2, HLA-DQA1, PIK3R5, CGB7, PTH1R, FGR, HSPA2, HLA-DQA2, CTLA4, GDNF, ISG15, OBP2A, CD3E, ADCYAP1R1, PLAU, INHBB, AVPR1B, IL12RB2, DEFA3, GDF3, SORT1, KIR2DS4, CD70, FPR1, C8G, CCR7, FGF4, IL2RB, DEFB132, PLAUR, MSR1, CCR10, CRABP1, CCL1, LBP, GZMB, PRL, IFNL1, S100A5, GMFG, CCR6, PGLYRP4, MASP1, IFI30, KLRC1, BMP1, CCL11, IRF7, ESRRG, IL32, PDGFRA, SH3BP2, BTC, CXCR4, TAP1, LCN15, S100A8, KNG1, CCL3, PTGDS, NR2E1, CELA1, UTS2, CD3D, CR2, FGF3, TUBB3, LPA, NMB, CD8B, OSM, VEGFA, PF4V1, HLA-B, BPI, CD72, RORB, OPRM1, PDGFD, PGLYRP2, TNFRSF4, TNFRSF25, S100A14, APLN, CXCL2, GKN1, MUC5AC, PRLHR, CMTM4, IL2RA, HRG, NGF, IRF9, TAC1, VIM, TMSB10, DLL4, CRP, TYROBP, IL22RA2, PROCR, PDCD1, HTR3E, VIP, FLT1, CRLF2, FSHB, IFNL2, LECT2, IFNG, IL13, FABP7, CRIPTO, KLRC2, CSF2RA, SCGB3A1, RAET1E, EPO, DES, INSL5, SEMG1, MARCO, GIP, SEMA6D, INPP5D, APOBEC3G, HLA-DRB1, TMSB4Y, HLA-DPB1, RAET1L, BPIFB1, CCL18, PRKCG, CCR8, CCL5, NCR3, IL19, ALB, TGFB1, NR3C2, IL12B, PTGER3, PLXNB3, IL11, AQP9, ANGPTL4, KIR2DL3, RNASE3, SEMA4A, KIR3DL3, ESM1, HTR1A, PGF, FGF1, FABP2, CD244, TAPBP, KIR3DL2, PRF1, CHIT1, NOD2, IGL, PTH, CSF2, CD48, FGF10, BMP6, S100Z, TAFA4, PRLR, SPINK5, RETN, CD40, BIRC5, MTNR1A, NR1I3, AGRP, PCSK2, TNFRSF9, OPRD1, KLRD1, BPIFB2, IL4, BMP3, TMSB15B, UCN, BMP7, PI3, SAA1, TGFA, KLRC3, GALP, MDK, NCR1, IL5RA, PDIA2, AMELX, HLA-DQB1, CD4, PAEP, GREM2, CER1, UMODL1, IL27, FABP5, PRKCQ, MMP12, DEFB125, AGTR2, SLC11A1, KL, LCN1, PLXNA4, LTB4R, FGF9, FGF11, TNFRSF14, APOBEC3H, TNFRSF17, IL9R, STC2, IL21R, IL3, CBLC, NRG3, S100A2, AZGP1, IL21, JAG2
